Paper: PMC11557139
Gene lists read by software from the paper's tables and supplementary files (Rummagene). Names were converted to human gene symbols, whatever the organism studied; row order is not kept.

Column: uxae070_suppl_supplementary_material.docx-0-Marker
Genes (9): CD14, CD19, CD27, CD38, CD4, CD69, CD8A, LAMP1, NCAM1
